Source: Rummagene, which extracts columns of genes from supplementary tables. Genes are given as human symbols even where the study used another organism, and not in the table's order.

Genes (646): ABCA1 ABCA3 ACE2 ACP2 ACVR2A ADAM10 ADAM15 ADAM17 ADAM19 ADAM22 ADAM9 ADAMTS15 ADAMTS3 ADAMTSL4 ADGRA3 ADGRB3 ADGRG6 ADGRL2 AHSG ALCAM AMIGO2 ANGPTL4 ANO6 ANPEP ANTXR1 ANTXR2 APLP1 APMAP APOD APP ARSK ASAH1 ASPH ASPN ATP1B1 ATP1B3 ATP6AP1 ATP6V0A1 ATP6V0A2 ATRN AXL B3GALT6 B3GNT2 B3GNT5 B4GALNT1 B4GALT3 B4GAT1 BACE1 BCAM BDNF BGN BMP1 BMPR2 BPNT2 BSG BTD BTN3A2 C11orf24 C1GALT1C1 C1QTNF2 C1orf159 CACNA2D1 CACNG6 CADM1 CADM4 CALR CALU CANT1 CASD1 CCDC80 CD151 CD164 CD274 CD276 CD302 CD40 CD44 CD46 CD47 CD55 CD59 CD63 CD68 CD82 CD83 CDC50A CDCP1 CDH2 CDH6 CELSR1 CELSR2 CELSR3 CEMIP2 CERS2 CERS5 CERS6 CHST10 CHST11 CHST12 CHST14 CHST2 CHST3 CHST6 CHST7 CHSY1 CHSY3 CLDND1 CLMP CLN5 CLU CNNM2 CNNM3 CNNM4 CNPY3 CNTN1 COCH COL12A1 COL6A1 COLGALT1 CP CPD CPE CPM CPQ CPVL CREG1 CRELD1 CRELD2 CRIM1 CRTAP CSPG5 CTBS CTSA CTSB CTSC CTSD CTSF CTSH CTSL CTSV CXADR CXCL16 DAG1 DCBLD1 DCBLD2 DGCR2 DISP2 DKK2 DKK3 DLK2 DLL4 DNER DSC2 DSG2 ECE1 EDEM3 EDIL3 EFCAB14 EFNB1 EFNB2 EFNB3 EGFR ELFN1 EMP1 EMP3 ENPP1 ENTPD7 EOGT EPHA2 EPHB2 EPHB4 ERAP1 ERBB2 ERBB3 ERGIC2 EXTL2 EXTL3 F11R F3 FAM171A1 FAM171A2 FAM171B FAM174A FAM20B FAM234A FAM234B FAP FAS FAT1 FAT4 FBLN2 FBN1 FBN2 FCGRT FCN3 FGFR1 FGFRL1 FJX1 FKBP10 FKBP7 FKBP9 FKRP FKTN FLNA FLRT3 FMOD FN1 FREM2 FRRS1 FSTL1 FUCA1 FUCA2 FZD1 FZD4 GAA GABBR2 GALNT1 GALNT10 GALNT11 GBA1 GCNT2 GDE1 GDF15 GFRA2 GGCX GGH GGT7 GINM1 GLA GLB1 GLG1 GLMP GLT8D1 GNPTAB GNS GOLIM4 GOLM1 GOLM2 GPC1 GPM6B GPR107 GPR39 GRN GUSB GXYLT1 HEG1 HEXB HFE HGSNAT HLA-B HMCN1 HPSE HS2ST1 HSP90B1 HSPG2 HYOU1 ICAM1 ICAM5 ICOSLG IFNAR1 IFNAR2 IFNGR1 IGDCC4 IGF1R IGF2R IGFBP3 IGFBPL1 IGSF3 IGSF8 IGSF9 IKBIP IL10RB IL13RA1 IL13RA2 IL17RA IL1RAP IL31RA IL4I1 IL4R IL6ST INSR ITFG1 ITGA1 ITGA2 ITGA3 ITGA4 ITGA5 ITGA6 ITGAV ITGB1 ITGB3 ITGB4 ITGB5 ITPR1 ITPR2 JAG1 JAM2 JAM3 JKAMP KCNMB4 KIAA0319 KIAA0319L KIAA1549 KIRREL1 L1CAM LAMA2 LAMA4 LAMA5 LAMB1 LAMC1 LAMP1 LAMP2 LAMP3 LARGE2 LDLR LEMD2 LGALS3BP LGMN LGR4 LIPA LMAN2 LMAN2L LMBRD1 LNPEP LOXL2 LRFN1 LRFN3 LRIG1 LRP1 LRP10 LRP11 LRP12 LRP5 LRP6 LRP8 LRPAP1 LRRC8A LRRC8B LRRC8E LSAMP LTBP1 LTBP2 LTBP3 LTBP4 M6PR MAN2A1 MAN2A2 MAN2B1 MANSC1 MBTPS1 MBTPS2 MCOLN1 MDGA1 MEGF10 MEGF8 MEGF9 MELTF MERTK MET MFAP3 MFGE8 MGAT4B MGAT5B MIA3 MICA MICB MILR1 MINPP1 MME MMP16 MMRN1 MOXD1 MPPE1 MPZL1 MRC2 MYORG NAALAD2 NAGA NAGLU NAGPA NBL1 NCEH1 NCR3LG1 NCSTN NDST1 NDST2 NECTIN1 NECTIN2 NECTIN3 NELL2 NEO1 NEU1 NHLRC3 NLGN1 NOMO3 NOP56 NOTCH1 NOTCH2 NPC1 NPTN NRCAM NRP1 NRP2 NT5E NTM NUP210 NXPE3 OLFML3 OR4D6 OS9 OSMR OSTM1 P3H1 P3H4 P4HA1 P4HA2 PACC1 PANX1 PARN PBXIP1 PCDH17 PCDH18 PCDH7 PCDH9 PCDHAC2 PCDHB10 PCDHB5 PCDHGA3 PCDHGC3 PCSK5 PCYOX1 PDGFC PDGFRL PDIA3 PEAR1 PGAP1 PGAP6 PIEZO1 PIGB PIGG PIGS PIGT PIP PLA2G15 PLAU PLAUR PLBD1 PLBD2 PLD3 PLOD1 PLOD2 PLOD3 PLPP1 PLPP2 PLTP PLXNA1 PLXNA3 PLXNB1 PLXNB2 PLXND1 PODXL PODXL2 POFUT1 POFUT2 POFUT3 POFUT4 POGLUT1 POGLUT3 PPIB PPIC PPM1L PPT1 PPT2 PRCP PRKCSH PRNP PROCR PRSS23 PSAP PTCH1 PTK2 PTK7 PTPRB PTPRD PTPRF PTPRG PTPRJ PTPRK PTPRM PTPRS PVR PXDN QPCT QSOX1 QSOX2 RBBP8 RCN1 RCN3 RFNG RNASET2 RNF128 RNF13 RNF149 ROBO1 ROR1 ROR2 RPN2 RTN4R RXYLT1 RYK S100PBP SCAP SCARB2 SCARF2 SDC1 SEL1L SEMA3A SEMA3C SEMA3E SEMA4C SEMA4D SEMA4G SEMA7A SERPINA1 SERPINE1 SERPINE2 SERPING1 SERPINI1 SEZ6L2 SGSH SIAE SIDT2 SIL1 SIRPA SLC15A4 SLC1A1 SLC1A4 SLC29A1 SLC2A1 SLC36A4 SLC38A6 SLC39A10 SLC39A14 SLC39A6 SLC3A2 SLC44A2 SLC44A5 SLC45A4 SLC4A7 SLC6A17 SLC7A1 SLC9D1 SLCO4A1 SLCO5A1 SLIT2 SLIT3 SLITRK1 SMO SMPDL3A SORCS2 SORL1 SORT1 SPRING1 ST3GAL4 ST3GAL5 ST3GAL6 ST6GALNAC3 ST6GALNAC6 ST8SIA4 STIMATE SUMF1 SUMF2 SUN1 SUSD5 SYPL1 TCTN2 TCTN3 TENM2 TENM3 TFPI2 TFRC TG TGFB1 TGFBR1 TGFBR2 TGOLN2 THBD THBS1 THSD1 THSD4 THSD7A TIMP1 TLR3 TM2D3 TM9SF1 TM9SF3 TM9SF4 TMED4 TMED9 TMEFF1 TMEM106B TMEM106C TMEM131 TMEM132A TMEM179B TMEM181 TMEM200A TMEM200B TMEM248 TMEM62 TMEM87A TMEM9 TMUB1 TMX3 TNC TNFRSF10A TNFRSF11A TNFRSF11B TNFRSF1A TNFRSF21 TOR1B TPBG TPP1 TPST1 TRHDE TSPAN13 TSPAN15 TSPAN3 TTYH3 TWSG1 TXNDC15 TXNDC5 TYRO3 UGGT1 UGGT2 ULBP2 UNC5B UST VASN VCAN VEGFC VIPR1 VPS35L VSIG10 WFS1 WNT5B
Column: au4c00214_si_002.xlsx-One-step-Gene_name

Genes (484): ABCA1 ACE2 ACP2 ACVR2A ADAM10 ADAM15 ADAM17 ADAM19 ADAM22 ADAMTS15 ADAMTSL4 ADGRA3 ADGRG6 ADGRL2 AHSG ALCAM ANGPTL4 ANO6 ANPEP ANTXR1 APMAP APOD APP ASAH1 ASPH ASPN ATP1B1 ATP1B3 ATP6AP1 ATP6V0A1 ATP6V0A2 ATRN AXL B3GNT2 B4GALT3 B4GALT6 B4GAT1 BCAM BDNF BMP1 BPNT2 BSG BTD BTN3A2 C11orf24 C1orf159 CACNA2D1 CACNG6 CADM1 CADM4 CALU CANT1 CASD1 CCDC80 CD151 CD200 CD276 CD302 CD40 CD44 CD46 CD47 CD55 CD59 CD63 CD68 CD82 CDCP1 CDH2 CELSR1 CELSR2 CELSR3 CEMIP2 CERS2 CERS5 CERS6 CHST10 CHST11 CHST12 CHST14 CHST3 CHST6 CHST7 CHSY1 CHSY3 CLDND1 CLMP CLPTM1L CLU CNNM2 CNNM3 CNPY3 CNTN1 COCH CP CPD CPM CPQ CREG1 CRELD2 CRIM1 CRTAP CSPG5 CTSA CTSB CTSC CTSD CTSF CTSL CXADR DCBLD1 DCBLD2 DGCR2 DIPK1C DKK3 DSG2 ECE1 EFCAB14 EFNB1 EFNB2 EFNB3 EGFR ELFN1 EMP1 EMP3 ENPP1 ENTPD7 EOGT EPHA2 EPHA4 EPHB2 EPHB4 ERAP1 ERBB2 ERBB3 EXTL2 EXTL3 FAM174A FAM20B FAM234A FAM234B FAS FAT1 FAT4 FBN1 FCGRT FCN3 FGFR1 FGFRL1 FJX1 FKBP10 FLNA FMOD FN1 FRRS1 FUCA1 FUCA2 FZD1 GAA GALNT1 GALNT10 GALNT11 GBA1 GCNT2 GGT7 GINM1 GLA GLB1 GLG1 GLMP GNPTAB GNS GOLIM4 GOLM1 GOLM2 GPC1 GPR107 GPR39 GRN GUSB GXYLT1 HEG1 HEXB HFE HGSNAT HINT3 HLA-B HPSE HSP90B1 HSPG2 HYOU1 ICAM1 ICAM5 ICOSLG IFNAR1 IFNGR1 IGF1R IGF2R IGFBP3 IGFBPL1 IGSF8 IKBIP IL13RA2 IL17RA IL17RD IL31RA IL6ST INSR ITGA1 ITGA2 ITGA3 ITGA4 ITGA5 ITGA6 ITGAV ITGB1 ITGB4 ITGB5 ITPR1 JAM2 JAM3 JKAMP KIAA0319 KIAA0319L KIAA1549 KIRREL1 LAMA2 LAMA5 LAMB1 LAMB3 LAMC1 LAMP1 LAMP2 LAMP3 LARGE2 LDLR LEMD2 LGALS3BP LGMN LIFR LIPA LMAN2 LMBRD1 LNPEP LRFN1 LRIG1 LRP1 LRP10 LRP11 LRP12 LRP5 LRP8 LRPAP1 LSAMP LTBP1 LTBP2 LTBP3 LTBP4 M6PR MAN2A1 MAN2A2 MAN2B1 MBTPS1 MBTPS2 MCOLN1 MEGF8 MEGF9 MELTF MERTK MET MFGE8 MGAT4B MGAT5B MIA3 MICA MICB MILR1 MINPP1 MME MMP16 MOXD1 MPPE1 MPZL1 MRC2 MXRA8 NAALAD2 NAGA NAGLU NAGPA NBL1 NCEH1 NCR3LG1 NCSTN NDST1 NDST2 NECTIN1 NECTIN2 NEO1 NEU1 NHLRC3 NLGN1 NOMO3 NOTCH1 NOTCH2 NPC1 NPTN NRP1 NRP2 NT5E NTM NTN3 NUP210 OSMR OSTM1 P3H1 P3H4 P4HA1 P4HA2 PACC1 PANX1 PBXIP1 PCDH18 PCDH7 PCDHAC2 PCDHGA3 PCDHGC3 PCYOX1 PDIA3 PGAP1 PGAP6 PIEZO1 PIGG PIGS PIGT PLA2G15 PLAU PLAUR PLBD2 PLD3 PLOD1 PLOD3 PLPP1 PLPP2 PLTP PLXNA1 PLXNA3 PLXNB1 PLXNB2 PODXL PODXL2 POFUT1 POFUT3 POFUT4 POGLUT1 POGLUT3 PPIB PPIC PPM1L PPT1 PPT2 PRCP PRKCSH PRNP PRSS23 PSAP PTK7 PTPRF PTPRG PTPRJ PTPRK PTPRS PTPRZ1 PVR QSOX1 QSOX2 RCN1 RCN3 RNASET2 RNF149 ROBO1 ROR1 ROR2 RPN2 RXYLT1 RYK SCAP SCARB2 SCARF2 SDC1 SEMA4C SEMA4D SERPINA1 SERPINE2 SERPINI1 SEZ6L2 SGSH SIAE SIDT2 SIL1 SIRPA SLC15A4 SLC29A1 SLC2A1 SLC38A6 SLC39A10 SLC39A14 SLC39A6 SLC3A2 SLC44A2 SLC44A5 SLC45A4 SLC4A7 SLC6A15 SLC7A1 SLC9D1 SLCO5A1 SLIT3 SMO SMPDL3A SORCS2 SORL1 SORT1 SPRING1 ST3GAL4 ST3GAL5 ST6GALNAC3 ST6GALNAC6 STIMATE SUMF1 SUMF2 SUSD5 SYPL1 TCTN2 TCTN3 TENM3 TFPI2 TFRC TGFB1 TGOLN2 THSD4 THSD7A TIMP1 TLR3 TM2D3 TM9SF3 TM9SF4 TMED4 TMED9 TMEM106C TMEM132A TMEM181 TMEM248 TMEM62 TMEM67 TMEM87A TMEM9 TMUB1 TMX3 TNC TNFRSF11A TNFRSF1A TNFRSF21 TOR1B TPBG TPP1 TPST1 TSPAN15 TSPAN3 TTYH3 TXNDC15 TXNDC5 TYRO3 UGGT1 UGGT2 ULBP2 UNC5B UST VCAN VEGFC VSIG10 WFS1 WNT5B YBX1 ZNF775
Column: au4c00214_si_002.xlsx-Two-step-Gene_name

Genes (689): ABCA1 ABCA8 ACE ACP2 ACVR2B ADA2 ADAM10 ADAM15 ADAM17 ADAM19 ADAM22 ADAMTS15 ADAMTS3 ADGRA2 ADGRA3 ADGRE2 ADGRG1 ADGRL1 AEBP1 ALCAM ALG12 ANGPT1 ANGPTL2 ANGPTL6 ANO6 ANTXR1 ANTXR2 APMAP APOD ARSK ASAH1 ASPH ASPN ATF6B ATG9A ATP1B1 ATP1B3 ATP6AP1 ATP6V0A1 ATP6V0A2 ATRAID ATRN AZGP1 B3GALNT2 B3GNT2 B4GALNT3 B4GALT3 B4GALT6 B4GAT1 BCAM BGN BPNT2 BSCL2 BSG BST1 BST2 BTD BTN2A1 BTN3A2 CACNA2D1 CACNA2D2 CADM1 CADM4 CALR CALU CANT1 CASD1 CBLN2 CD109 CD151 CD164 CD1A CD1B CD1C CD1D CD2 CD226 CD27 CD274 CD276 CD28 CD34 CD38 CD4 CD46 CD47 CD48 CD5 CD53 CD55 CD59 CD6 CD63 CD68 CD69 CD7 CD70 CD79A CD82 CD83 CD96 CDC50A CDH2 CDH4 CDH5 CDH6 CDHR1 CDON CDS2 CEACAM1 CELSR1 CELSR2 CEMIP2 CERS2 CERS4 CERS5 CERS6 CES3 CHST10 CHST11 CHST12 CHST2 CHST7 CHSY1 CILP CLDND1 CLEC12A CLEC2B CLN5 CLPTM1 CLPTM1L CLU CNNM2 CNNM3 CNNM4 CNPY3 CNR2 CNTN1 COCH COL12A1 COL6A1 COL6A2 COLGALT1 CPD CPVL CPXM1 CR2 CREG1 CRELD2 CRLF2 CRTAP CSGALNACT2 CSPG5 CST7 CTBS CTSA CTSB CTSC CTSD CTSF CTSG CTSH CTSV CXADR DAG1 DCBLD1 DCBLD2 DDR2 DGCR2 DPEP2 DPP10 DRAXIN DSG2 ECE1 ECM2 EDEM3 EDIL3 EFCAB14 EFNA3 EFNA4 EFNB1 EFNB2 ELAPOR2 ELOVL6 EMB EMC1 EMC10 EMP1 EMP3 ENDOD1 ENPP1 ENPP4 ENTPD7 EPHA3 EPHB2 ERAP1 ERAP2 ERGIC2 ERMP1 ERN1 ERO1A EXT2 EXTL2 EXTL3 F11R F2RL2 F3 FAM171A2 FAM174A FAM20B FAM234A FAM234B FAP FAS FAT1 FBLN2 FBN1 FBN2 FCGRT FGFR1 FGFR3 FGFRL1 FKBP10 FKBP7 FKRP FKTN FLNA FLT1 FMOD FN1 FOLR1 FOXRED2 FRRS1 FUCA1 FUCA2 FUT7 FZD1 FZD5 GAA GALNS GALNT1 GALNT10 GALNT11 GALNT3 GALNT6 GBA1 GCNT1 GCNT4 GDE1 GDF15 GFRA1 GFRA2 GGT1 GGT7 GINM1 GLA GLB1 GLCE GLG1 GLMP GLT8D1 GM2A GNPTAB GNPTG GNS GOLM1 GOLM2 GPA33 GPC1 GPLD1 GPR107 GRN GUSB GXYLT1 GXYLT2 GZMA GZMH GZMM HEG1 HGSNAT HHIP HLA-A HLA-B HLA-C HLA-E HLA-F HMCN1 HMGCR HPSE HS2ST1 HS6ST1 HSP90B1 HSPA13 HSPG2 HYOU1 ICAM1 ICAM2 ICAM3 ICAM4 IDS IFNAR1 IFNAR2 IGF1R IGF2R IGFBP3 IGFBPL1 IGSF3 IGSF8 IGSF9 IKBIP IL10RB IL17RA IL1RAP IL2RG IL4R IL6ST IL7R INSR ITFG1 ITGA1 ITGA2 ITGA3 ITGA4 ITGA5 ITGA6 ITGAL ITGAV ITGB1 ITGB2 ITPR1 ITPR2 ITPRIP JAG1 JAG2 JAM2 JAM3 JAML JKAMP KCNA3 KIAA0319 KIAA0319L KIAA1549 KIRREL1 KIRREL2 KREMEN1 L1CAM LAIR1 LAMA4 LAMB1 LAMP1 LAMP2 LAMP3 LARGE2 LAT LDLR LEMD2 LEMD3 LGALS3BP LGI2 LGMN LIPA LMAN2 LMAN2L LMBRD1 LMF1 LNPEP LRFN1 LRFN3 LRFN4 LRIG2 LRP1 LRP10 LRP11 LRP12 LRP2 LRP4 LRP5 LRP6 LRP8 LRPAP1 LRRC8B LRRN1 LSAMP LTBP1 LTBP4 LY9 M6PR MAN2A1 MAN2A2 MAN2B1 MAN2B2 MASP1 MBTPS1 MBTPS2 MCEMP1 MCOLN1 MEGF10 MEGF8 MEGF9 MERTK METTL9 MFAP3L MFAP4 MFGE8 MFNG MGAT4B MIA3 MICA MICB MINPP1 MME MPPE1 MPZL1 MPZL2 MRC2 NAGA NAGLU NAGPA NAPSA NBL1 NCAM1 NCEH1 NCOR2 NCR3LG1 NCSTN NDST2 NDST3 NECTIN1 NECTIN2 NECTIN3 NEO1 NEU1 NHLRC3 NID2 NOMO3 NOP56 NOTCH1 NOTCH2 NPC1 NPTN NRP1 NRROS NT5E NTN3 NUP210 NXPE3 OGN OLFML3 OS9 OSTM1 P2RY8 P3H1 P3H4 P4HA1 PACC1 PANX1 PARN PBXIP1 PCDH12 PCDH17 PCDH18 PCDH19 PCDH9 PCDHGB5 PCM1 PCSK5 PCYOX1 PDGFC PDGFRL PDIA3 PECAM1 PGAP1 PGAP3 PGAP6 PI16 PIEZO1 PIGB PIGG PIGS PIGT PILRA PKHD1L1 PLA2G15 PLAU PLAUR PLBD2 PLD3 PLOD1 PLOD3 PLPP1 PLTP PLXNA1 PLXNA3 PLXNB1 PLXNB2 PLXNC1 PLXND1 PODXL POFUT3 POGLUT1 POGLUT3 POMK POMT2 PPIB PPM1L PPT1 PPT2 PRCP PRF1 PRKCSH PRNP PRSS23 PSAP PTCH1 PTDSS2 PTGFRN PTK7 PTPRC PTPRD PTPRF PTPRJ PTPRK PTPRM PTPRS PTPRU PVR PVRIG PXDN QSOX1 QSOX2 RCN1 RECK RELN RGS12 RNASE6 RNASET2 RNF149 RNF150 ROR2 RPN2 RTN4R RTN4RL1 RTN4RL2 RXYLT1 RYK SCAP SCARB2 SCUBE1 SDK1 SDK2 SEL1L SELL SELP SELPLG SEMA4A SEMA4C SEMA4D SEMA4F SEMA4G SEMA7A SERINC5 SERPINE2 SERPINI1 SET SEZ6L2 SGSH SIAE SIDT1 SIDT2 SIGLEC6 SIL1 SIRPA SLAMF6 SLC11A2 SLC15A4 SLC1A4 SLC29A1 SLC29A4 SLC2A1 SLC39A10 SLC39A6 SLC3A2 SLC43A3 SLC44A1 SLC44A2 SLC44A5 SLC45A4 SLC4A7 SLC7A1 SLC9A1 SLC9D1 SLCO3A1 SLCO4A1 SLIT1 SLIT2 SMO SNED1 SORL1 SORT1 SPINT1 SPINT2 SPOCK2 SPRING1 SSR1 SSR2 ST3GAL1 ST3GAL4 ST3GAL5 ST3GAL6 STC2 STIM1 STIMATE STS SUCO SUMF1 SUN1 SUN2 SUSD4 SV2A SVEP1 SYPL1 TCF20 TFPI2 TFRC TG TGFB1 TGFBR1 TGOLN2 THSD4 THY1 TIMP1 TLR3 TM2D1 TM2D3 TM9SF3 TM9SF4 TMED4 TMED9 TMEFF1 TMEM106B TMEM106C TMEM131 TMEM132A TMEM179B TMEM181 TMEM248 TMEM25 TMEM259 TMEM59 TMEM62 TMEM67 TMEM87A TMEM9 TMEM9B TMIGD2 TMUB1 TMX3 TNC TNFRSF11A TNFRSF1A TNFRSF21 TNFRSF4 TNFRSF8 TPBG TPP1 TPST2 TSHR TSPAN14 TSPAN15 TSPAN2 TSPAN3 TSPAN33 TTYH3 TWSG1 TXNDC15 TXNDC16 TXNDC5 TYRO3 UGGT1 UGT8 ULBP2 UNC5B UST VSIG10 VSIR WBP1 WFS1 WNT11 WNT5B
Column: au4c00214_si_003.xlsx-One-step-Gene_name

Genes (545): ACP2 ADA2 ADAM10 ADAM15 ADAM17 ADAM19 ADAM22 ADAMTS15 ADGRA3 AEBP1 ALCAM ANGPT1 ANGPTL2 ANO6 ANTXR1 APMAP ARSK ASAH1 ASPH ASPN ATG9A ATP1B3 ATP6V0A1 ATP6V0A2 ATRN AZGP1 B3GALNT2 B3GNT2 B4GALT3 B4GAT1 BGN BPNT2 BSG BST2 BTD BTN3A2 CACNA2D1 CACNA2D2 CADM1 CADM4 CALR CALU CANT1 CASD1 CD109 CD151 CD164 CD1A CD1B CD1C CD1D CD2 CD226 CD27 CD274 CD276 CD28 CD34 CD38 CD4 CD40 CD46 CD47 CD48 CD5 CD53 CD55 CD59 CD6 CD63 CD68 CD69 CD7 CD70 CD79A CD82 CD83 CDC50A CDH2 CDH4 CDH6 CDHR1 CDON CELSR2 CERS2 CERS5 CERS6 CES3 CHST10 CHST11 CHST12 CHSY1 CILP CLDND1 CLPTM1 CLPTM1L CLU CNNM2 CNNM3 CNNM4 CNPY3 CNR2 CNTN1 COCH COLGALT1 CPD CPXM1 CR2 CREG1 CRELD2 CRLF2 CRTAP CSPG5 CST7 CTBS CTSA CTSB CTSC CTSD CTSF CTSG CTSV CTTNBP2 CXADR DCBLD1 DDR2 DGCR2 DPP10 DSCAM DSG2 ECE1 EDEM3 EDIL3 EFCAB14 EFNB1 EFNB2 EMB EMC10 EMP3 ENPP4 ENTPD4 ENTPD7 ENTREP3 EPHB2 ERAP1 ERAP2 ERN1 EXTL2 EXTL3 F11R FAM171A2 FAM174A FAM20B FAM234A FAM234B FAP FAS FAT1 FBLN2 FBN1 FBN2 FCGRT FGFR1 FGFRL1 FKBP10 FKBP7 FLT1 FMOD FN1 FOXRED2 FSIP2 FUCA1 FZD1 FZD5 GAA GALNT1 GALNT10 GBA1 GCNT1 GCNT4 GDF15 GFRA1 GGT7 GINM1 GLA GLB1 GLCE GLG1 GLMP GLT8D1 GM2A GNPTAB GNS GOLM1 GOLM2 GPA33 GPC1 GPLD1 GPR107 GRN GUSB GXYLT1 GXYLT2 GZMA GZMH GZMM HEG1 HGSNAT HHIP HLA-A HLA-B HLA-C HLA-E HLA-F HMGCR HPSE HS2ST1 HS6ST1 HSP90AA1 HSP90AB1 HSP90B1 HSPG2 HYOU1 ICAM2 ICAM3 IFNAR1 IFNAR2 IFNGR1 IGF1R IGF2R IGFBP3 IGFBPL1 IGSF3 IGSF8 IGSF9 IKBIP IL10RB IL17RA IL2RG IL6ST IL7R INSR ITFG1 ITGA1 ITGA2 ITGA3 ITGA4 ITGA5 ITGA6 ITGAL ITGAV ITGB1 ITGB2 ITPR1 ITPR2 JAG1 JAM3 JKAMP KCNA3 KIAA0319 KIAA0319L KIAA1549 KIRREL1 KIRREL2 KREMEN1 L1CAM LAIR1 LAMB1 LAMP1 LAMP2 LAMP3 LAT LDLR LEMD2 LEMD3 LGALS3BP LGMN LIPA LMAN2 LMBRD1 LMF1 LMLN LNPEP LRFN1 LRFN3 LRFN4 LRP1 LRP12 LRP4 LRP5 LRP6 LRP8 LRPAP1 LSAMP LTBP1 LTBP4 LY9 LY96 M6PR MAN2A1 MAN2A2 MAN2B1 MAN2B2 MBTPS1 MBTPS2 MCEMP1 MCM6 MCOLN1 MEGF8 MEGF9 MERTK MFAP4 MFGE8 MFNG MIA3 MICA MICB MINPP1 MPPE1 MPZL1 MPZL2 MRC2 NAGA NAGPA NAPSA NBL1 NCOR2 NCR3LG1 NCSTN NDST2 NDST3 NECTIN1 NECTIN2 NECTIN3 NEO1 NEU1 NID2 NOMO3 NOTCH1 NOTCH2 NPC1 NPTN NRP1 NTN3 NUP210 NXPE3 OLFML3 OR4D6 OS9 OSTM1 P2RX4 P2RY8 P3H1 P4HA1 PACC1 PANX1 PARN PBXIP1 PCDH12 PCDH17 PCDH18 PCDH9 PCDHGB5 PCDHGC3 PCSK5 PDGFC PDIA3 PECAM1 PGAP1 PGAP3 PGAP6 PHLPP2 PI16 PIEZO1 PIGS PIGT PLA2G15 PLAU PLAUR PLBD2 PLD3 PLOD1 PLOD3 PLPP1 PLTP PLXNA1 PLXNA3 PLXNB1 PLXNB2 PLXNC1 PODXL PODXL2 POFUT3 POGLUT1 POMK PPIB PPM1L PPT1 PPT2 PRCP PRKCSH PRNP PRSS23 PSAP PTCH1 PTGFRN PTK7 PTPRC PTPRF PTPRJ PTPRK PTPRM PTPRS PTPRU PVR PVRIG PXDN QSOX1 RCN1 RECK RFNG RNASE6 RNASET2 RNF149 ROR2 RPN2 RTN4R RTN4RL1 RXYLT1 RYK SCAP SCARB2 SCGB2A2 SDK1 SDK2 SEL1L SELL SELP SEMA4A SEMA4C SEMA4D SEMA4G SEMA7A SERPINI1 SEZ6L2 SIAE SIDT2 SIGLEC6 SIL1 SIRPA SLAMF6 SLC11A2 SLC15A4 SLC1A4 SLC29A1 SLC2A1 SLC39A10 SLC39A14 SLC39A6 SLC3A2 SLC43A3 SLC44A2 SLC4A7 SLC7A1 SLC9A1 SLC9D1 SLCO4A1 SLIT1 SMO SNRPE SORL1 SORT1 SPINT1 SPINT2 SPOCK2 SPRING1 SSR1 ST3GAL1 ST3GAL4 ST3GAL5 ST3GAL6 ST8SIA4 STIM1 STS SUMF1 SUN1 SUN2 SV2A SYPL1 TFPI2 TFRC TG TGFBR1 TGOLN2 THSD4 THY1 TIMP1 TLR3 TM2D3 TM9SF3 TM9SF4 TMED4 TMED9 TMEFF1 TMEM106B TMEM106C TMEM131 TMEM131L TMEM179B TMEM181 TMEM248 TMEM25 TMEM259 TMEM62 TMEM87A TMEM9 TMUB1 TMX3 TNC TNFRSF11A TNFRSF1A TNFRSF21 TNFRSF8 TOR1B TPBG TPP1 TPST2 TSPAN13 TSPAN15 TSPAN3 TSPAN33 TTYH3 TXNDC15 TXNDC5 TYRO3 UGGT1 ULBP2 UNC5B UST VPS35L VSIG10 WFS1 WNT11 WNT5B YBX1
Column: au4c00214_si_003.xlsx-Two-step-Gene_name

Genes (455): ABCA1 ACP2 ADAM10 ADAM15 ADAM17 ADAM19 ADAM22 ADAMTS15 ADAMTS3 ADGRA3 ALCAM ANO6 ANTXR1 ANTXR2 APMAP APOD ARSK ASAH1 ASPH ASPN ATP1B1 ATP1B3 ATP6AP1 ATP6V0A1 ATP6V0A2 ATRN B3GNT2 B4GALT3 B4GALT6 B4GAT1 BCAM BGN BPNT2 BSG BTD BTN3A2 CACNA2D1 CADM1 CADM4 CALR CALU CANT1 CASD1 CD151 CD164 CD274 CD276 CD40 CD46 CD47 CD55 CD59 CD63 CD68 CD82 CD83 CDC50A CDH2 CDH6 CELSR1 CELSR2 CEMIP2 CERS2 CERS5 CERS6 CHST10 CHST11 CHST12 CHST2 CHST7 CHSY1 CLDND1 CLN5 CLPTM1L CLU CNNM2 CNNM3 CNNM4 CNPY3 CNTN1 COCH COL12A1 COL6A1 COLGALT1 CPD CPVL CREG1 CRELD2 CRTAP CSPG5 CTBS CTSA CTSB CTSC CTSD CTSF CTSH CTSV CXADR DAG1 DCBLD1 DCBLD2 DGCR2 DSG2 ECE1 EDEM3 EDIL3 EFCAB14 EFNB1 EFNB2 EMP1 EMP3 ENPP1 ENTPD7 EPHB2 ERAP1 EXTL2 EXTL3 F11R F3 FAM171A2 FAM174A FAM20B FAM234A FAM234B FAP FAS FAT1 FBLN2 FBN1 FBN2 FCGRT FGFR1 FGFRL1 FKBP10 FKBP7 FKRP FKTN FLNA FMOD FN1 FRRS1 FUCA1 FUCA2 FZD1 GAA GALNT1 GALNT10 GALNT11 GBA1 GDE1 GDF15 GFRA2 GGT7 GINM1 GLA GLB1 GLG1 GLMP GLT8D1 GNPTAB GNS GOLM1 GOLM2 GPC1 GPR107 GRN GUSB GXYLT1 HEG1 HGSNAT HLA-B HPSE HS2ST1 HSP90B1 HSPG2 HYOU1 ICAM1 IFNAR1 IFNAR2 IFNGR1 IGF1R IGF2R IGFBP3 IGFBPL1 IGSF3 IGSF8 IGSF9 IKBIP IL10RB IL17RA IL1RAP IL4R IL6ST INSR ITFG1 ITGA1 ITGA2 ITGA3 ITGA4 ITGA5 ITGA6 ITGAV ITGB1 ITPR1 ITPR2 JAG1 JAM2 JAM3 JKAMP KIAA0319 KIAA0319L KIAA1549 KIRREL1 L1CAM LAMB1 LAMP1 LAMP2 LAMP3 LARGE2 LDLR LEMD2 LGALS3BP LGMN LIPA LMAN2 LMAN2L LMBRD1 LNPEP LRFN1 LRFN3 LRP1 LRP10 LRP11 LRP12 LRP5 LRP6 LRP8 LRPAP1 LRRC8B LSAMP LTBP1 LTBP4 M6PR MAN2A1 MAN2A2 MAN2B1 MBTPS1 MBTPS2 MCOLN1 MEGF10 MEGF8 MEGF9 MERTK MFGE8 MGAT4B MIA3 MICA MICB MINPP1 MME MPPE1 MPZL1 MRC2 NAGA NAGLU NAGPA NBL1 NCEH1 NCR3LG1 NCSTN NDST2 NECTIN1 NECTIN2 NEO1 NEU1 NOMO3 NOP56 NOTCH1 NOTCH2 NPC1 NPTN NRP1 NT5E NTN3 NUP210 NXPE3 OLFML3 OR4D6 OS9 OSTM1 P3H1 P3H4 P4HA1 PACC1 PANX1 PARN PBXIP1 PCDH17 PCDH18 PCDH9 PCDHGC3 PCSK5 PCYOX1 PDGFC PDGFRL PDIA3 PGAP1 PGAP6 PIEZO1 PIGB PIGG PIGS PIGT PLA2G15 PLAU PLAUR PLBD2 PLD3 PLOD1 PLOD3 PLPP1 PLTP PLXNA1 PLXNA3 PLXNB1 PLXNB2 PLXND1 PODXL PODXL2 POFUT3 POGLUT1 POGLUT3 PPIB PPM1L PPT1 PPT2 PRCP PRKCSH PRNP PRSS23 PSAP PTCH1 PTK7 PTPRD PTPRF PTPRJ PTPRK PTPRM PTPRS PVR PXDN QSOX1 QSOX2 RCN1 RFNG RNASET2 RNF149 ROR2 RPN2 RTN4R RXYLT1 RYK SCAP SCARB2 SEL1L SEMA4C SEMA4D SEMA4G SEMA7A SERPINE2 SERPINI1 SEZ6L2 SGSH SIAE SIDT2 SIL1 SIRPA SLC15A4 SLC1A4 SLC29A1 SLC2A1 SLC39A10 SLC39A14 SLC39A6 SLC3A2 SLC44A2 SLC44A5 SLC45A4 SLC4A7 SLC7A1 SLC9D1 SLCO4A1 SLIT2 SMO SORL1 SORT1 SPRING1 ST3GAL4 ST3GAL5 ST8SIA4 STIMATE SUMF1 SUN1 SYPL1 TFPI2 TFRC TG TGFB1 TGFBR1 TGOLN2 THSD4 TIMP1 TLR3 TM2D3 TM9SF3 TM9SF4 TMED4 TMED9 TMEFF1 TMEM106B TMEM106C TMEM132A TMEM179B TMEM181 TMEM248 TMEM62 TMEM87A TMEM9 TMUB1 TMX3 TNC TNFRSF11A TNFRSF1A TNFRSF21 TOR1B TPBG TPP1 TSPAN13 TSPAN15 TSPAN3 TTYH3 TWSG1 TXNDC15 TXNDC5 TYRO3 UGGT1 ULBP2 UNC5B UST VPS35L VSIG10 WFS1 WNT5B YBX1
Column: au4c00214_si_004.xlsx-Sheet1-Gene_name

Paper: PMC11134376 (part 1 of 2)
